Gene lists read by software from the paper's tables and supplementary files (Rummagene). Names were converted to human gene symbols, whatever the organism studied; row order is not kept.

Genes (8): F3, F7, F2, RET, F9, ATP5PF, F8, F5
Column: 13053_2015_Article_26.pdf-1-Family; 13053_2015_Article_26.nxml--Family
Caption: The 33 MEN2 patients consisted of 9 index-cases (7 males and 2 females), **1**  Clinical and molecular features of nine MEN2 familiesMEN2AF1F2F3F4F5F6F7FMTCF8MEN2BF9

Paper: PMC4307225
